Gene lists read by software from the paper's tables and supplementary files (Rummagene). Names were converted to human gene symbols, whatever the organism studied; row order is not kept.

Genes (29): ZNF711, F2RL1, MGAM, SCML1, MS4A2, HDC, NCOA2, PLA2G7, CASD1, SENP7, CCNG2, SLC18A2, PHIP, SLC4A10, COL4A3, ZDHHC21, SLC37A3, CUX2, MAP4K3, CPEB2, MME, TMEM165, SPDYE1, PLD1, CXCL6, PPM1H, SNX16, HYCC2, HOOK1
Column: fmolb-09-757203.nxml--Gene_Symbol
Caption: considered to be hub genes and the expression of these genes is shown in **Table 1**  The gene expression levels of 30 overlap hub genesPLD1MMETMEM165ZDHHC21CCNG2F2RL1CXCL6CPEB2MAP4K3PPM1HHDCPHIPSLC18A2SCML1COL4A3SPDYE1SENP7ZNF711LOC643441MGAMSLC37A3CUX2MS4A2HOOK1FAM126BSLC4A10CASD1PLA2G7NCOA2SNX16

Paper: PMC9243560
